Paper: PMC6322759
Gene lists read by software from the paper's tables and supplementary files (Rummagene). Names were converted to human gene symbols, whatever the organism studied; row order is not kept.

Column: pone.0210017.s003.docx-0-Gene
Caption: and 4 = likely pathogenic. Specific criteria used for each classification are displayed in **S3 Table**  Variant specific references and ACMG classification.(DOCX)  Click here for additional data file
Genes (21): ABCC9 ANK2 BAG3 CACNB2 DES DSG2 DSP GPD1L KCNH2 KCNJ8 KCNQ1 MYBPC3 MYH7 NEBL NEXN PKP2 RYR2 SCN5A TNNI3 TRPM4 TTN

Column: pone.0210017.s001.xlsx-Sheet1-Supplementary_table_1_Mean_sequencing_coverage_of_the_70_genes_included_in_the_HaloPlex_gene_panel
Caption: HaloPlex gene panel was 99.5%. The mean coverage for each gene is displayed in **S1 Table**  Mean sequencing coverage of the 70 genes included in the HaloPlex gene panel.(XLSX)  Click here for additional data file
Genes (69): ABCC9 ACTC1 ACTN2 AKAP9 ANK2 ANKRD1 BAG3 BRAF CACNA1C CACNA2D1 CACNB2 CALR3 CASQ2 CAV3 CSRP3 DES DMD DNAJC19 DSC2 DSG2 DSP DTNA FHL2 GLA GPD1L HCN4 JPH2 JUP KCNE1 KCNE2 KCNE3 KCNH2 KCNJ2 KCNJ5 KCNJ8 KCNQ1 LAMP2 LDB3 LMNA MIB1 MYBPC3 MYH7 MYL2 MYL3 MYLK2 MYOZ2 NEBL NEXN PKP2 PLN PRKAG2 RBM20 RYR2 SCN1B SCN3B SCN4B SCN5A SNTA1 TCAP TGFB3 TMEM43 TMPO TNNC1 TNNI3 TNNT2 TPM1 TRPM4 TTN VCL
